Gene lists read by software from the paper's tables and supplementary files (Rummagene). Names were converted to human gene symbols, whatever the organism studied; row order is not kept.

Genes (126): ADGRG2 ADGRL1 ADNP2 ADRA2B ADTRP AHR ALDH3B1 AMBRA1 ARFGEF3 ARFIP1 ARHGAP27 ATXN10 BEST4 CA7 CA9 CABP7 CBX4 CCL21 CCND2 CEP55 CERS3 CNN2 CPSF7 CRAMP1 CRYAA CTDSPL2 CYB561 DCLK2 DEAF1 DMWD EFNA3 EGFLAM EIF2AK4 ELF3 ELFN2 ELOVL2 ENDOU EVI5 EXOSC6 FAM20C FASN FBXL7 FKRP FOXK1 G2E3 GCOM1 GMEB2 GNAT1 GRB10 GTPBP1 HDAC5 HENMT1 HEPACAM HES3 JAML JARID2 JRK KMT5A LINGO1 LPGAT1 LRRC27 MAPKAPK3 MBIP MMP25 MOB2 MOB3A MOB3B MRE11 MTMR11 MTMR6 MVB12B NAP1L4 NFKBIE NLGN4X NPLOC4 NT5E NUBP2 PAQR4 PBXIP1 PDPK1 PHF20 PHF21B POLR2M PPP4C PRKAB2 PRXL2B PTPRT RABEP1 RAPH1 RBM15B RBMS3 RECQL5 RHBDL1 RIPK1 RNF185 RNF31 S100A10 SAMD4B SCRT1 SELPLG SGTA SHTN1 SLITRK1 SOCS4 STC2 SYNGR1 TBL2 THOC3 TM9SF4 TMEM63A TRIM35 UPP1 USP45 UTS2B VAX2 VPS37B WASF2 WFIKKN2 XDH YY1AP1 ZCCHC24 ZFP91 ZMIZ2 ZNF444 ZNF672 ZNF804A
Column: srep09912.nxml--Gene_Name
Caption: All these potential mature miRNAs have total 138 possible target genes in human genome (**Table 4**)  The list of possible target genesABCC13ADNP2ADRA2BADTRPAHRALDH3B1AMBRA1AMICA1ARFIP1ARHGAP27ATXN10BEST4C2orf27ACA7CA9CABP7CBX4CCL21CCND2CEP55CERS3CNN2CPSF7CRAMP1LCRYAACTDSPL2CYB561DCLK2DEAF1DMWDEFNA3EGFLAMEIF2AK4ELF3ELFN2ELOVL2ENDOUEVI5EXOSC6FAM20CFAM213BFASNFBXL7FKRPFLJ46026FOXK1G2E3GCOM1GMEB2GNAT1GPR64GRB10GTPBP1HDAC5HENMT1HEPACAMHES3JARID2JRKKIAA1244KIAA1598LINGO1LOC284395LOC388022LOC388942LOC401134LOC440600LOC441455LPGAT1LPHN1LRRC27MAPKAPK3MBIPMMP25MOB2MOB3AMOB3BMRE11AMTMR11MTMR6MUM1MVB12BNAP1L4NFKBIENLGN4XNPLOC4NT5ENUBP2PAQR4PBXIP1PDPK1PHF20PHF21BPOLR2MPPP4CPRKAB2PRKYPTPRTRABEP1RAPH1RBM15BRBMS3RECQL5RHBDL1RIPK1RNF185RNF31S100A10SAMD4BSCRT1SELPLGSETD8SGTASLITRK1SOCS4STC2SYNGR1TBL2THOC3TM9SF4TMEM63ATRIM35UPP1USP45UTS2BVAX2VPS37BWASF2WFIKKN2XDHYY1AP1ZCCHC24ZFP91ZMIZ2ZNF444ZNF672ZNF767PZNF804A

Paper: PMC4603304
